Paper: PMC11264848
Source: Rummagene, which extracts columns of genes from supplementary tables. Genes are given as human symbols even where the study used another organism, and not in the table's order.

Column: 12944_2024_Article_2212.nxml-Table_1-Protein_Name
Genes (11): CIDEA, CIDEB, CIDEC, PLIN1, PLIN2, PLIN3, PLIN4, PLIN5, RAB18, RAB5A, RAB8A
